Source: Rummagene, which extracts columns of genes from supplementary tables. Genes are given as human symbols even where the study used another organism, and not in the table's order.

Genes (13): ASXL1 CBL CUX1 DNMT3A EZH2 IDH1 JAK2 RUNX1 SF3B1 SRSF2 STAG2 TET2 U2AF1
Column: elife-97096-supp2.xlsx-S2-EGAD00001003891_BMMNC_cohort

Genes (29): ABCA9 ABCB1 C20orf203 CALCRL CLNK CRHBP DST EMP1 GABRA4 GNG11 H1-0 HOPX KMT2A MEF2C MEIS1 NPTX2 NRIP1 PDZRN4 RBPMS SLC6A13 ST3GAL1 TMEM25 TMEM74 TPSB2 TPSD1 TPT1 TSC22D1 XIRP2 ZBTB20
Column: elife-97096-supp3.xlsx-S3-Cell-type_composition

Genes (26): ATP5MC2 CDK6 DSE EBPL EEF1A1 EEF1B2 EEF1G EIF4B HINT1 HSP90AB1 MACROH2A1 MEST MSI2 NAP1L1 PARP1 PCNP PEBP1 PSME1 SELL SMIM24 SOX4 SPINK2 SPN TFDP2 TMEM70 TPM4
Column: elife-97096-supp3.xlsx-S3-Unnamed_1

Genes (26): AZU1 C12orf57 CALR CD38 CEBPE CLEC11A CLEC5A CSF3R ELANE FABP5 FBN2 FGFR1 HNRNPDL HSPB1 IGFBP2 MPO NUCB2 PLPPR3 POU4F1 PRRT4 PRTN3 RUNX1T1 SERPINB1 THSD7A TRH TSPOAP1
Column: elife-97096-supp3.xlsx-S3-Unnamed_2

Genes (29): ANKRD28 ATP8B4 CCL23 CD70 CLU CSTA CTSG DEFB1 EMB FAM107B FUT4 HSPA5 KBTBD11 LPL MRPL33 MS4A3 PIWIL4 PLD3 PRLR RETN RNASE2 RNASE3 SERPINB10 SESN3 SLC44A1 SLPI SRGN TP53INP2 ZFR
Column: elife-97096-supp3.xlsx-S3-Unnamed_3

Genes (30): APOBEC3A AQP9 BCL2A1 BCL6 C5AR1 CD14 CEBPB CR1 CTSS CYP1B1 DUSP1 FCN1 FPR1 LILRB3 MAFB MS4A10 NAMPT NFKBIA PLBD1 PSAP S100A12 S100A8 S100A9 SERPINA1 SLC11A1 THBS1 TLR4 TNFAIP2 VCAN VNN2
Column: elife-97096-supp3.xlsx-S3-Unnamed_4

Genes (27): ACTB ALDH2 CAP1 CLEC10A CLEC4A CPVL CRIP1 CST3 DBI FCER1A GPX1 HLA-DPA1 HLA-DPB1 HLA-DQA1 HLA-DQA2 HLA-DQB1 HLA-DQB2 HLA-DRA HLA-DRB1 HLA-DRB5 ITGB7 JAML MRC1 PKIB S100B SAMHD1 TMSB10
Column: elife-97096-supp3.xlsx-S3-Unnamed_5

Genes (24): ADGRG6 ANGPT1 COMMD6 CRHBP EEF1A1 EGR1 EIF4A2 FAU FOS GBP4 GUCY1A1 HLF JUN MEIS1 MMRN1 MSI2 MSRB3 NPR3 NRIP1 PCDH9 PHLDB2 RACK1 SPINK2 TPT1
Column: elife-97096-supp3.xlsx-S3-Unnamed_6

Genes (30): AZU1 C1QTNF4 CALR CAT CD38 CEACAM6 CLEC11A CPA3 CST7 CTSG ELANE EREG ERLIN1 IGFBP2 MPO NCOA4 NT5C2 NUCB2 PCOLCE2 PRRT4 PRSS57 PRTN3 SERPINB1 SLC2A5 SPARC SUCNR1 TENT5A TRH TSPOAP1 VAT1
Column: elife-97096-supp3.xlsx-S3-Unnamed_7

Genes (30): ANXA2 CD14 COTL1 CSTA CTSH CTSS FCER1G FCN1 FGL2 FPR1 FTL IFI30 ITGB2 LGALS1 LYZ MEGF9 MNDA MS4A6A PLBD1 PSAP S100A10 S100A12 S100A6 S100A8 S100A9 SAMHD1 SAMSN1 THBS1 TYROBP VCAN
Column: elife-97096-supp3.xlsx-S3-Unnamed_8

Genes (30): AIF1 ANXA1 ANXA2 ANXA5 CD68 CSTA CTSS FCER1G FCN1 FGL2 FTL GRN IFI30 IRS2 LGALS3 LYST LYZ MCL1 MNDA MS4A6A NCF2 PSAP S100A10 S100A8 S100A9 SRGN TNFAIP2 TNFSF13B VCAN VIM
Column: elife-97096-supp3.xlsx-S3-Unnamed_9

Genes (8): BLK CD19 FCRL2 MS4A1 PNOC SPIB TCL1A TNFRSF17
Column: elife-97096-supp3.xlsx-S3-Immunology

Genes (10): CTSW GNLY GZMA GZMB GZMH KLRB1 KLRD1 KLRK1 NKG7 PRF1
Column: elife-97096-supp3.xlsx-S3-Unnamed_13

Genes (11): BCL6B CDH5 CLEC14A DIPK2B FAM124B KDR MMRN2 MYCT1 PALMD ROBO4 TIE1
Column: elife-97096-supp3.xlsx-S3-Unnamed_15

Genes (6): CEACAM3 CSF3R FCAR FPR1 S100A12 SIGLEC5
Column: elife-97096-supp3.xlsx-S3-Unnamed_19

Genes (6): CD3D CD3E CD3G CD6 SH2D1A TRAT1
Column: elife-97096-supp3.xlsx-S3-Unnamed_22

Genes (7): B2M HLA-A HLA-B HLA-C TAP1 TAP2 TAPBP
Column: elife-97096-supp3.xlsx-S3-Unnamed_25; elife-97096-supp3.xlsx-S3-Unnamed_26

Genes (5): AXIN1 BAD BAX BBC3 BCL2L1
Column: elife-97096-supp3.xlsx-S3-Unnamed_27

Genes (5): GNLY GZMA GZMB GZMH PRF1
Column: elife-97096-supp3.xlsx-S3-Unnamed_28

Genes (13): AKT1 ENO1 GLUD1 GOT1 GOT2 HIF1A HK1 HK2 LDHA PFKFB3 PFKM SLC2A1 TPI1
Column: elife-97096-supp3.xlsx-S3-Unnamed_29

Genes (10): ADM ALDOC BNIP3 BNIP3L MXI1 P4HA1 P4HA2 PDK1 PLOD2 SLC2A1
Column: elife-97096-supp3.xlsx-S3-Unnamed_30

Genes (5): IFNGR1 IFNGR2 IRF1 JAK1 JAK2
Column: elife-97096-supp3.xlsx-S3-Unnamed_33

Genes (56): CD2 CD27 CD38 CD3D CD3E CD3G CD40LG CD48 CD5 CD6 CD7 CD79A CD8A CD8B CD96 CTLA4 CX3CL1 CXCL10 CXCL11 CXCL13 CXCL9 CXCR3 EOMES GNLY GZMA GZMB GZMH GZMK GZMM HLA-DOB ICOS IDO1 IFITM1 IFNG IGF2R IL2RG IRF4 IRF9 JAK1 JAK2 KLRB1 KLRD1 KLRK1 LAG3 LCK LY9 MS4A1 PDCD1 PRF1 PVR SLAMF7 STAT1 STAT2 TBX21 TIGIT ZAP70
Column: elife-97096-supp3.xlsx-S3-Unnamed_34

Genes (6): MAGEA1 MAGEA12 MAGEA4 MAGEB2 MAGEC1 MAGEC2
Column: elife-97096-supp3.xlsx-S3-Unnamed_35

Genes (8): HLA-DMA HLA-DOA HLA-DPA1 HLA-DPB1 HLA-DQB1 HLA-DRA HLA-DRB1 HLA-DRB5
Column: elife-97096-supp3.xlsx-S3-Unnamed_36

Genes (42): C5AR1 CD14 CD47 CEBPB CLEC4E CLEC5A CLEC7A CSF1 CSF1R CSF3R CYBB DAB2 FCAR FCGR1A FCN1 FPR1 FPR3 HCK IL1B ITGAM ITGAX LILRA5 LILRB2 LYZ MARCO MRC1 NFAM1 NLRP3 OLR1 P2RY13 S100A8 S100A9 SERPINA1 SIRPA SIRPB2 SLC11A1 TLR1 TLR2 TLR4 TLR8 TREM1 TREM2
Column: elife-97096-supp3.xlsx-S3-Unnamed_37

Genes (11): ANLN CCNB1 CDC20 CENPF CEP55 EXO1 KIF2C MELK MKI67 RRM2 UBE2C
Column: elife-97096-supp3.xlsx-S3-Unnamed_38

Genes (6): ADAM12 COL6A3 FAP LRRC32 OLFML2B PDGFRB
Column: elife-97096-supp3.xlsx-S3-Unnamed_39

Genes (18): CCL5 CD27 CD274 CD276 CD8A CMKLR1 CXCL9 CXCR6 HLA-DQA1 HLA-DRB1 HLA-E IDO1 LAG3 NKG7 PDCD1LG2 PSMB10 STAT1 TIGIT
Column: elife-97096-supp3.xlsx-S3-Unnamed_40

Genes (11): ARG1 CD274 CD276 CTLA4 IDO1 IL10 NOS2 PDCD1 PDCD1LG2 TGFB1 TIGIT
Column: elife-97096-supp3.xlsx-S3-Unnamed_41

Genes (19): BTLA CD200 CD200R1 CD274 CD276 CD96 CTLA4 ENTPD1 HAVCR2 IDO1 LAG3 LGALS9 PDCD1 PDCD1LG2 PVR PVRIG TIGIT VSIR VTCN1
Column: elife-97096-supp3.xlsx-S3-Unnamed_42

Genes (20): CD226 CD244 CD27 CD28 CD40 CD40LG CD48 CD70 CD80 CD86 ICOS ICOSLG NECTIN2 TMIGD2 TNFRSF18 TNFRSF4 TNFRSF9 TNFSF18 TNFSF4 TNFSF9
Column: elife-97096-supp3.xlsx-S3-Unnamed_43

Genes (11): ASCL2 BCL6 BTLA CD200 CXCL13 CXCR5 ICOS IL21 IL4 PDCD1 PRDM1
Column: elife-97096-supp3.xlsx-S3-Unnamed_44

Genes (11): CAPG CHCHD10 CTLA4 FOXP3 GPR83 IKZF2 IL2RA IL2RB IZUMO1R TNFRSF18 TNFRSF4
Column: elife-97096-supp3.xlsx-S3-Unnamed_45

Genes (65): ADAM8 ANXA1 ANXA2 ANXA4 ATP5IF1 BATF3 BHLHE40 BIRC5 BRCA1 CASP3 CBX1 CCR2 CD244 CD48 CD99 CX3CR1 EZH2 F2RL3 GZMA GZMB ID2 IFITM3 IFNG IGSF10 IL33R IRF4 ISG20 ITGA4 ITGAX ITGB2 KLRC1 KLRG1 KLRK1 LAG3 LGALS1 LGALS3 LITAF LMNB1 LSP1 LXN LYN MPEG1 NRP1 PDCD1 PERP PRDM1 PRDX4 PRF1 RHD RORA S100A10 S100A4 S100A6 S100A8 S1PR5 SERPINB9 SIVA1 SNX10 SNX3 SQLE SUZ12 TBX21 TK1 VPS45 ZEB2
Column: elife-97096-supp3.xlsx-S3-Unnamed_46

Genes (59): ANTXR2 ATR BASP1 BCL2 BCL6 CCR7 CCR9 CD27 CD7 CNR2 CXCR3 CXCR4 CXCR5 DOCK9 DUSP6 EOMES EVL EYA2 FAS HESX1 ID3 IER3 IL7R IRF4 JARID2 JUN KAT6A KLF2 LDHA LDHB MCM3AP MCOLN2 MYC NCOR2 NR1D2 P2RY14 PARP8 PIM2 PLEKHA5 POU6F1 PRKCE REST RGS10 RNF138 SATB1 SELL SETBP1 SKIL SLC11A2 SOCS3 SPON1 STAT3 TCF7 TIGIT TNFSF8 TRAF1 TRAF4 TRIB2 ZFX
Column: elife-97096-supp3.xlsx-S3-Unnamed_47

Genes (83): ALPL ANTXR2 ARL4C ATR BAALC BASP1 BCL6 BUB1 CCR7 CCR9 CD27 CNMD CRIPTO DOCK9 DUSP9 EOMES ESRRB EVL FAS FGF2 FUT4 GZMK HAND1 HESX1 IER3 IL2RB IL7R IRF4 IRF8 JARID2 KAT6A KLF4 LDHA LDHB LDHC LDHD LPIN1 LY6E LY6S MAP3K8 MAPK12 MCM3AP MCOLN2 MYC NANOG NCOR2 NR0B1 NR1D2 P2RY14 PAX6 PCGF2 PLEKHA5 POU5F1 POU6F1 PRKCE REST RIF1 RNF138 RRAS SALL4 SATB1 SETBP1 SETDB1 SKIL SMARCAD1 SOX2 SPON1 STAT3 TBX21 TBX3 TCF3 TCL1A TERT TIGIT TNFAIP2 TNFRSF1B TRAF1 TRAF4 TRIB2 TXNIP ZFP42 ZFX ZIC3
Column: elife-97096-supp3.xlsx-S3-Unnamed_48

Genes (33): CD9 CXCL10 EMB GPR183 ID3 IL7R ITGB1 JUN LTB MT-CO3 RPL12 RPL13 RPL21 RPL31 RPL35 RPL36A RPLP0 RPS17 RPS18 RPS19 RPS2 RPS20 RPS26 RPS28 RPS29 RPS7 RPSA SLAMF6 SOCS3 TCF7 TNFSF8 TRAF1 XCL1
Column: elife-97096-supp3.xlsx-S3-Unnamed_49

Genes (35): ABI3 ARL6IP1 CCL3 CCL4 CD160 CD3G CD7 CD8A CXCR6 DUSP2 EFHD2 FASLG GIMAP7 GLRX GZMA GZMB GZMK ID2 ISG15 ITPKB LAG3 LAX1 MBNL1 NR4A2 PDCD1 PLAC8 PTGER4 PTPN22 RGS1 RGS3 SH2D2A SHISA5 STAT1 TAPBPL VMP1
Column: elife-97096-supp3.xlsx-S3-Unnamed_50

Genes (5): GNLY GZMA GZMH GZMM PRF1
Column: elife-97096-supp3.xlsx-S3-Unnamed_51

Genes (20): ATP2B1 CD28 CYB561 DUSP2 EPB41 GPR183 HELB IL10RA IL7R JUNB LYAR MCUB MYBL1 PATJ PTGER2 S100A10 SESN1 TNFSF8 UPP1 ZFP36L2
Column: elife-97096-supp3.xlsx-S3-Unnamed_52

Genes (97): A2M ADD3 ADGRG1 ADRB2 APMAP ARHGAP25 BIN2 C12orf75 C1orf21 CCND3 CD47 CD52 CD99 CEP78 CST7 CTSW CX3CR1 CYBA CYTH1 CYTH4 DIP2A DOK2 EFHD2 EMP3 FCGR3A FCGR3B FCRL3 FCRL6 FGFBP2 FGR FLNA GNLY GZMH HLA-C ITGA4 ITGAL ITGAM ITGB1 ITGB2 KLF2 KLRD1 KLRF1 KLRG1 LAIR2 LILRB1 LITAF LPCAT1 MTSS1 MYO1F MYO1G MYOM2 NHERF1 NKG7 OSBPL5 PATL2 PFN1 PIK3R5 PLAC8 PLEK PLEKHG3 PRF1 PRKCB PRSS23 PTP4A2 PTPN4 PXN PYHIN1 PZP RAB29 RAB37 RAP1B RAP1GAP2 RAP2B RASA3 RASSF1 S1PR1 S1PR5 SAMD3 SH3BP5 SLAMF7 SLC44A2 SPN SPON2 SUN2 SYNE1 SYTL1 TARP TBX21 TGFBR3 TPST2 TSPAN32 TTC16 TTC38 UCP2 USP28 VCL ZEB2
Column: elife-97096-supp3.xlsx-S3-Unnamed_53

Genes (28): AOAH CCL3L1 CCL3L3 CCL4 CCL4L1 CCL5 CD44 CD74 CD84 CLDND1 CMC1 CRTAM CXCR4 DTHD1 EEIG1 EOMES EPHA1 F2R GZMK ITM2C MS4A1 NEK7 PDE4DIP PVRIG SH2D1A TC2N TRAT1 WIPF1
Column: elife-97096-supp3.xlsx-S3-Unnamed_54

Genes (377): ABCA2 ABI3 ABRACL ACP5 ACTN4 ACTR3 ADCY3 ADGRE5 AGO2 AHR ALOX5AP ANAPC11 ANP32A ANP32E ANXA5 AP2M1 APOBEC3C APOBEC3D APOBEC3F APOBEC3G ARF6 ARHGAP9 ARL6IP1 ARNT ARPC2 ARPC4 ASXL2 ATP10D ATP1B3 ATP5F1B ATP5F1C ATP5MC3 ATP6V1C2 ATP8B4 ATXN1 BBLN BCL2L11 BHLHE40 BLOC1S1 BST2 C5orf58 C7orf25 CALCOCO2 CALM3 CALR CAPZA1 CAPZB CARHSP1 CBLB CBX3 CCL3 CCND2 CD101 CD164 CD2 CD27 CD2BP2 CD63 CD7 CD82 CD8A CD96 CDK2AP2 CDK6 CDV3 CENPN CHST11 CHST12 CLIC1 CLIC3 CLSTN3 CMC2 CMPK2 CMTM6 CNP COPB1 CORO1A COTL1 COX5A COX8A CRIM1 CSF1 CSGALNACT1 CSNK1G1 CSNK2B CTLA4 CTSC CTSD CXCL13 CXCR6 DDX60 DEF6 DEK DENND1B DNPH1 DRAP1 DTX3L DUSP4 DYNLL1 DYNLRB1 ECE1 EIF2AK2 ENO1 ENTPD1 EPSTI1 ETFB EWSR1 EZR FABP5 FASLG FBXO10 FIBP FKBP1A FSCN3 FUT8 GALM GALNT1 GALNT2 GAPDH GATC GBP1 GBP2 GCNT1 GFI1 GGA2 GNG5 GNPTAB GPANK1 GPI GPR174 GPR25 GSTO1 GTF2I GZMA GZMB H2AZ1 HAVCR2 HDLBP HIF1A HLA-DMA HLA-DPA1 HLA-DPB1 HLA-DQA1 HLA-DQA2 HLA-DQB1 HLA-DQB2 HLA-DRA HLA-DRB1 HLA-DRB5 HM13 HMGB2 HMGN1 HMGN2 HNRNPF HNRNPLL HNRNPM HOMER3 HSPA1B HSPB1 ICOS ID2 IDH2 IFI16 IFI27L2 IFI35 IFI44 IFI44L IFI6 IFIT1 IFNG IGFLR1 IKZF3 IL2RB IL4R IQGAP1 IRF7 IRF9 ISG15 ITGAE ITGB7 ITM2A IVNS1ABP KHDRBS1 KIAA1671 KIF5B KLRC1 KLRC2 KLRC3 KRT81 KRT86 LAG3 LAP3 LASP1 LAYN LCP2 LDHA LGALS3 LSP1 LY6E LY6G5B LYST MAD2L2 MAP2K2 MAST4 MCL1 MCM2 MCM5 MFSD6 MGAT1 MRPL51 MT1A MT2A MTREX MX1 MYO1E MYO7A NAB1 NAP1L4 NAPA NASP NDFIP2 NDUFB11 NDUFB3 NDUFS8 NEDD9 NOP10 NUDT5 OAS1 OAS2 OAS3 OASL PAG1 PAM PARK7 PARP10 PARP9 PARVG PDCD1 PDE4D PDIA3 PDIA6 PGK1 PHLDA1 PKM PLAAT3 PLEKHF1 PLPP1 PLSCR1 POLG POMP PPP1CA PPP1CC PPP5C PRDX3 PRDX5 PRDX6 PRKAR1A PRKAR1B PSMA1 PSMA2 PSMA4 PSMB2 PSMB3 PSMB8 PSMD8 PSME2 PTBP1 PTMS PTPN22 PTPN6 PTPN7 PTTG1 QSOX1 QTGAL R3HDM1 RAB1B RAB27A RAB3GAP1 RAB5IF RAC2 RAD9A RALY RANBP1 RBBP4 RBPJ RBX1 RGS1 RGS2 RHOA RHOC RIN3 RNF19A RNF31 RPA3 RSAD2 RTRAF RUNX2 S100PBP SAMSN1 SARDH SCAMP2 SEC61A2 SEL1L3 SEM1 SGMS1 SH2D2A SH3BGRL3 SIRPG SIT1 SLA SLA2 SLC1A5 SLC25A5 SLC38A2 SLC7A5 SLF1 SMC4 SNAP47 SNRPB SNX14 SNX9 SP140 SRGAP3 SRGN SRRT SRSF9 STAT1 STAT3 SUB1 SUMO2 SUPT3H SURF4 SUSD6 SYNC SYNGR2 TANK TBC1D4 TBCD TBL1XR1 TCIRG1 TFRC TGIF2-RAB5IF TIGIT TLN1 TMPO TNFRSF18 TNFRSF1B TNFRSF9 TNFSF10 TNFSF4 TNIP3 TOMM5 TOX TPI1 TPM4 TRAF5 TSPAN14 TTN UBASH3B UBE2A UBE2D2 UBE2L6 UBR7 UBXN4 USP18 UTS2 VCP VDAC1 VMP1 VPS26A WDR1 WNK1 XAF1 YARS1 YWHAE ZBTB25 ZNF48
Column: elife-97096-supp3.xlsx-S3-Unnamed_55

Genes (279): ABLIM1 ACTN1 ADPRM AIF1 ANAPC16 ANP32B APEX1 ARGLU1 ARHGAP15 ARHGAP45 ARLN ARMH1 ATM ATP5MG ATP6V1G1 ATXN7 BACH2 BEX3 BIRC3 BTF3 C1orf162 C1orf56 CA6 CAMK4 CARD10 CARS1 CASP6 CCR7 CD55 CD8B CDC42SE1 CDK5RAP3 CEACAM21 CHMP7 CIAPIN1 CLNS1A CNST COX4I1 COX6C CRTC3 CTC1 CUL9 DARS1 DGKA DMAC1 DOCK10 DPH5 DSEL EEF1A1 EEF1B2 EEF1D EEF1G EEF2 EIF2S3 EIF3E EIF3F EIF3L EIF4A2 EIF4B EIF5A EPHX2 ESYT2 FAM107B FAU FBL FBXO32 FCMR FLT3LG FOXP1 FTL FXYD5 FYB1 GIMAP1-GIMAP5 GIMAP5 GIMAP7 GLG1 GNL3 GPR155 GPX1 GTF3A HAPLN3 HINT1 HNRNPA1 HSP90AB1 HSPD1 ICAM2 IL6R IL6ST ITGA6 LARS1 LDHB LDLRAP1 LEF1 LEFTY1 LEPROTL1 LGALS3BP LIMD2 LIMK2 LRRC75A LRRN3 LSR LUC7L3 MAL MCMDC2 MDN1 MFNG MGAT4A MKRN1 MLXIP MSL3 MTERF4 MYC NAA16 NACA NAP1L1 NBDY NDFIP1 NELL2 NIPAL3 NOP53 NOSIP NPAT NPM1 NSMCE1 NUCB2 NUCLEOLIN OXNAD1 PABPC1 PASK PCED1B PDE3B PDK1 PFDN5 PGGHG PIK3IP1 PIM2 PLEKHB1 PLSCR3 PNISR POM121 PPP1R2 PRDX2 PRKCA PRMT2 PRR29 PSIP1 PYCR2 RACK1 RAPGEF6 RASGRF2 RASGRP2 RCAN3 RGS10 RIC3 RIPOR2 RNF138 RPL10 RPL10A RPL11 RPL12 RPL13 RPL13A RPL14 RPL15 RPL17 RPL18 RPL19 RPL22 RPL23 RPL23A RPL24 RPL26 RPL27 RPL27A RPL28 RPL29 RPL3 RPL30 RPL31 RPL32 RPL34 RPL35 RPL35A RPL36 RPL37 RPL37A RPL38 RPL39 RPL4 RPL5 RPL6 RPL7A RPL8 RPLP0 RPLP1 RPLP2 RPS10 RPS10-NUDT3 RPS11 RPS12 RPS13 RPS14 RPS15 RPS15A RPS16 RPS18 RPS19 RPS2 RPS20 RPS21 RPS23 RPS24 RPS25 RPS27 RPS27A RPS29 RPS3 RPS3A RPS4X RPS5 RPS6 RPS7 RPS8 RPS9 RPSA RPSA2 RSL1D1 SAMHD1 SARAF SATB1 SCML4 SDR39U1 SELENOH SELL SERINC5 SF1 SGTB SLC12A7 SLC25A45 SLC7A6 SMDT1 SNRK SNURF SORL1 SPTBN1 SRSF5 SRSF6 ST13 ST3GAL1 ST6GAL1 STK38 STMN3 STX16 TCF7 TESPA1 THEM4 TLE5 TMEM123 TMEM131L TMEM204 TMEM243 TMEM63A TNRC6B TOB1 TOMM7 TPP2 TPT1 TRABD2A TRAF3IP3 TRAPPC6A TRNT1 TXK TXNIP U2AF1L4 UBA52 UBE2G2 UBQLN2 UXS1 UXT
Column: elife-97096-supp3.xlsx-S3-Unnamed_56

Genes (33): ADAM19 BTG1 CAPG CD69 CISH CKLF CKLF-CMTM1 CTSA CXCR3 GCHFR GLUL GOLGA8A ITGA1 JUN NIBAN1 PELO PFKFB3 PLEC PLP2 PLTP PLXDC1 PTGER4 S100A11 SKIL SOCS1 STK17B SUSD3 USP20 VIM XCL1 XCL2 ZNF683 ZYX
Column: elife-97096-supp3.xlsx-S3-Unnamed_57

Genes (104): ABCB1 ACAA2 ADAM12 AGAP2 AQP3 ATF4 BBIP1 BCL2 C21orf91 CCR6 CD40LG CD48 CEBPD CERK CHD7 CLINT1 COLQ CRACR2A CREB3L2 CTSH DDIT4 DENR DPP4 DUSP1 EHD1 ELK3 ELL EML4 ERN1 ESYT1 GALNT10 GBP5 GLRX GPR171 GPR65 H3-3B HACL1 HELZ HPGD HSP90B1 IFNGR1 IKZF2 IL12RB2 IL18RAP IL23R IL4I1 JAML KLRB1 KRI1 LAPTM5 LAX1 LCP1 LPAR5 LPCAT4 LPXN LST1 LTB LUZP1 MAF MBOAT1 MKNK1 MPZL3 MYO5A NCR3 NDRG1 NFKBIA NMT2 NR1D1 ODF2L OSBPL9 OSTC OSTF1 PBXIP1 PDCD4 PER1 PERP PHACTR2 PIP4K2A PLXND1 QTMAN RARG RORA RORC S100A4 SEC11C SEC61A1 SHKBP1 SLAMF1 SLC4A10 SPECC1L SPOCK2 STN1 SYTL2 TACC1 TBXAS1 THRA TMIGD2 TNFAIP3 TNFAIP8 TNFRSF25 TNIP1 VSIR ZBTB16 ZFP36L1
Column: elife-97096-supp3.xlsx-S3-Unnamed_58

Genes (15): FCGR3A FCRL6 GNLY HCST KIR2DL1 KLRB1 KLRC1 KLRC2 KLRD1 KLRF1 KLRG1 KLRK1 NCAM1 NKG7 TYROBP
Column: elife-97096-supp3.xlsx-S3-Unnamed_59

Genes (30): AFAP1L2 AHI1 CCL3 CCL4 CD9 CDK6 CSF1 CTSW DUSP4 GNLY GZMB HAVCR2 ID3 IL2RA KLRB1 KLRC1 KLRC2 KLRD1 LAYN LYST NDFIP2 PHLDA1 PLS3 RBPJ RGS16 SOX4 SQLE SRGAP3 TNFRSF18 TNFRSF9
Column: elife-97096-supp3.xlsx-S3-Unnamed_60

Genes (172): ABCB1 ABLIM1 ACP5 ARID5B ARL4C BACH2 BCL11B BMAL1 C1orf21 CACNA2D2 CAMK4 CBX7 CCL4 CCL5 CCR5 CCR7 CCR9 CD2 CD226 CD247 CD27 CD28 CD3D CD3E CD3G CD40LG CD48 CD5 CD6 CD7 CD72 CD8A CD8B CHN1 CHST15 CRIM1 CRTAM CTLA4 CXCR3 CXCR6 DDX60 DLG3 DOCK9 DPP4 DTX1 EEIG1 ENO2 EOMES ETS1 EVL F2R F2RL1 FASLG FLT3LG FOXO1 FYN GATA3 GBP1 GBP4 GIMAP4 GIMAP6 GPR171 GPR18 GPRASP1 GRAP2 GZMA GZMB GZMK GZMM HIVEP2 HLA-DOB HOPX HS3ST3B1 ICOS ID3 IFIH1 IFNG IGF2R IKZF3 IL10RA IL12RB2 IL18R1 IL18RAP IL2RB IL6ST IL7R INPP4B IPCEF1 ISG20 ITK KCNA3 KLF12 KLRB1 KLRC1 KLRC4 KLRD1 KLRG1 KLRK1 LAT LAX1 LCK LEF1 LPAR6 LRIG1 LTB LY9 MAL MAML2 MCOLN2 MDFIC MYO6 NCALD NCKAP1 NELL2 PAG1 PIK3IP1 PITPNC1 PLCG1 PLEKHA1 PLXDC1 PRDM1 PRF1 PRKCA PRKCH PRKCQ PRSS23 PTCH1 PTPN13 QPCT RASA3 RASGRP1 RRAS2 RTP4 S1PR1 SCML4 SESN3 SH2D1A SH2D2A SH3BP5 SIDT1 SIRPG SIT1 SKAP1 SLAMF1 SLAMF6 SLC9A9 ST8SIA1 STAT4 SYNE1 SYNE2 SYTL2 TBX21 TCF7 TCP11L2 TGFBR3 THEMIS TIAM1 TLR1 TMEM204 TNFRSF25 TNFSF14 TNFSF8 TRAF1 TRAT1 TRIB2 UBASH3A USP18 VIPR1 WLS XCL1 ZAP70 ZFP36L1
Column: elife-97096-supp3.xlsx-S3-Unnamed_61

Genes (5): CCL2 CCL3L1 CCL4 CCL7 CCL8
Column: elife-97096-supp3.xlsx-S3-inflammation_Aging

Genes (7): CXCL1 IL1A IL1B IL6 MMP12 MMP3 TIMP1
Column: elife-97096-supp3.xlsx-S3-Unnamed_64

Genes (6): CDKN1A CDKN1B CDKN2A CDKN2B CDKN2D SERPINE1
Column: elife-97096-supp3.xlsx-S3-Unnamed_65

Genes (9): B3GAT1 CCL8 CXCL2 KIR2DL1 KLRC1 KLRC3 KLRD1 KLRF1 KLRG1
Column: elife-97096-supp3.xlsx-S3-Unnamed_66

Paper: PMC11377035
